Paper: PMC6182687
Source: Rummagene, which extracts columns of genes from supplementary tables. Genes are given as human symbols even where the study used another organism, and not in the table's order.

Column: 402_2018_Article_3023.nxml--Unnamed_0
Caption: Osteolysis was found in 39 of 80 stems (**4**)  OsteolysisnAnyG1G2G3G4G5G6G7G1–7
Genes (6): BAG6 C6orf47 CLIC1 GPANK1 MSH5 PRB3
